Paper: PMC8134747
Gene lists read by software from the paper's tables and supplementary files (Rummagene). Names were converted to human gene symbols, whatever the organism studied; row order is not kept.

Column: fonc-11-607224.nxml--Gene_markers
Caption: the potential immune function of YTHDF1 in urogenital cancers. According to the results of **Table 1**  Correlation between YTHDF1 and relate genes and markers of immune cells analyzed by TIMERPurityPCD8ACD8BCD3DCD3ECD2CD19CD79ACD86CD115 (CSF1R)CCL2CD68IL10INOS (NOS2)IRF5COX2(PTGS2)CD163VSIG4MS4A4ACD66b (CEACAM8)CD11b (ITGAM)CCR7KIR2DL1KIR2DL3KIR2DL4KIR3DL1KIR3DL2KIR3DL3KIR2DS4HLA-DPB1HLA-DQB1HLA-DRAHLA-DPA1BDCA-1(CD1C)BDCA-4(NRP1)CD11c (ITGAX)T-bet (TBX21)STAT4STAT1IFN-γ (IFNG)TNF-α (TNF)0.1040.173GATA3STAT6STAT5AIL13BCL6IL21STAT3IL17AFOXP3CCR8STAT5BTGFβ (TGFB1)PD-1 (PDCD1)CTLA4LAG3TIM-3 (HAVCR2)GZMB
Genes (44): BCL6, CCL2, CCR7, CCR8, CD163, CD19, CD2, CD3D, CD3E, CD68, CD79A, CD86, CD8A, CD8B, CTLA4, FOXP3, GATA3, GZMB, HLA-DPA1, HLA-DPB1, HLA-DQB1, HLA-DRA, IL10, IL13, IL17A, IL21, IRF5, KIR2DL1, KIR2DL3, KIR2DL4, KIR2DS4, KIR3DL1, KIR3DL2, KIR3DL3, LAG3, MS4A4A, OCA2, STAT1, STAT3, STAT4, STAT5A, STAT5B, STAT6, VSIG4

Column: Table_2.xlsx-ImmuCellAI-Unnamed_1
Caption: (TILs) were selected from a previous study (32), and detailed information is displayed in **Supplementary Table 2**  Correlation between YTHDF1 expression and survival in the GEO datasets analyzed by the PrognoScan database  Click here for additional data file
Genes (23): ADGRG1, AFTPH, APBA3, ARPC4, BLVRB, CA8, CASP5, CD2, CD27, CD8A, CORO7, DNAJB14, FOXP3, GZMK, IFNG, IL18RAP, IL1R1, IL7R, KLRG1, KNG1, MAN1C1, SELL, TNFRSF4

Column: Table_2.xlsx-ImmuCellAI-Unnamed_2
Genes (22): AFAP1L2, AHSP, APOC3, ATM, ATP6V0E1, BMX, C1QA, CD160, CD2, CD3G, CD4, CD8B, CRTAM, CYP4A11, DOLK, IL18RAP, IL2, IL4, NT5E, PSORS1C2, RORC, STAT5A

Column: Table_2.xlsx-ImmuCellAI-Unnamed_3
Genes (22): ADCY8, ANXA3, BLNK, BPI, BTNL8, C1QB, CCND2, CCR4, CCR5, CCR8, CD2, CD3G, CD4, CERK, DUSP4, GATA3, GMEB2, GMIP, IFT38, IL2RB, ITK, MNAT1

Column: Table_2.xlsx-ImmuCellAI-Unnamed_4
Genes (24): C1QA, CASP5, CCR7, CD28, CD38, CD4, CD5, CD8B, CLCA4, CNOT1, CRTAM, CSF1R, FLT4, GIMAP6, GSTA4, GZMH, GZMM, IL21, KIR2DL3, PRR5L, SCN3A, SLAMF1, SNRPN, TRMT2B

Column: Table_2.xlsx-ImmuCellAI-Unnamed_5
Genes (24): AAK1, ACD, ADSL, C1QB, CD8A, CDK10, CLC, CPA2, CTLA4, CXCR3, FKTN, GLG1, HLA-DPB1, HS3ST3B1, IL17RA, ITK, KERA, KIR3DL2, LAX1, SGCA, SLC25A44, STAT1, TBC1D31, TNFRSF10C

Column: Table_2.xlsx-ImmuCellAI-Unnamed_6
Genes (21): CAMP, CD4, CD8B, CDKN2AIP, CHST12, CXCR1, DKK3, DPP6, EIF2B2, FGL2, HLA-DQA1, HMOX2, ITGAM, ITK, KLRB1, KLRG1, NCR1, SLAMF1, TNFRSF9, TTN, ZNF208

Column: Table_2.xlsx-ImmuCellAI-Unnamed_7
Genes (20): APBB2, CHIT1, CHST12, CTLA4, CXCR2, GPR171, GPR183, GZMA, GZMB, HSPB6, IL10RA, IL7R, KLRK1, LSM6, LTA, LY9, NCR3, TCOF1, TFAP4, TREM1

Column: Table_2.xlsx-ImmuCellAI-Unnamed_8
Genes (20): CCL4, CD8A, CLEC5A, COG4, CTLA4, FASLG, FCGR3B, GZMB, IL21R, IL2RA, ITK, KLHL3, KNG1, MAP4K1, MEFV, NAA16, NR1D1, PLCG1, PSMD4, TGFBR2

Column: Table_2.xlsx-ImmuCellAI-Unnamed_9
Genes (20): CCR4, CD5, CD8B, CLIP1, CTLA4, CX3CR1, FPR2, GNLY, ICOS, KCNA5, KLRK1, LAG3, LIMD2, LY9, MS4A1, RING1, SLAMF1, SPON2, ST8SIA1, WHRN

Column: Table_2.xlsx-ImmuCellAI-Unnamed_10
Genes (19): CCR3, CSF1R, CYLD, DHX16, EOMES, GGT1, GPR15, GZMH, HSPA6, ITIH4, KCNC3, LY9, NCOR2, NKG7, NMUR1, SF1, SIT1, TC2N, XCL1

Column: Table_2.xlsx-ImmuCellAI-Unnamed_11
Genes (17): C1QB, CYBB, DLEC1, EWSR1, FUT8, GALNT8, GIMAP4, HTR1B, KCTD5, KLRB1, LTA, MEFV, NAA16, PADI4, PRF1, PTGDR2, SIRPG

Column: Table_2.xlsx-ImmuCellAI-Unnamed_12
Genes (18): CALY, CD8B, FGR, GIMAP6, ITM2A, LILRB4, NFATC3, OBSCN, PADI4, PURA, PVRIG, PYGM, SGCA, SMCP, SYNGR3, TRIB2, TSPAN32, ZAP70

Column: Table_2.xlsx-ImmuCellAI-Unnamed_13
Genes (18): ARHGEF1, CA1, CD37, DVL1, GGA1, GPR171, GZMA, LAG3, LMAN2L, NKTR, PACS1, PLXDC1, S100A12, SIT1, STRN4, TACO1, TINF2, UBASH3A

Column: Table_2.xlsx-ImmuCellAI-Unnamed_14
Genes (16): CD28, CD40LG, CLEC10A, EEF1D, GRB2, GZMK, MYO1E, NFKB1, PLCL1, PRF1, PSG11, RPP38, TLR8, TRAF3, TREML2, ZMAT5

Column: Table_2.xlsx-ImmuCellAI-Unnamed_15
Genes (13): CRTAM, CYBB, HMOX2, IFNAR1, IL10RA, LAX1, LRIG2, NDFIP2, PLD2, PPP1R2, RPL14, SLC17A4, TRPM6

Column: Table_2.xlsx-ImmuCellAI-Unnamed_16
Genes (14): BLK, CSF2RB, CTSW, GNLY, IGSF6, IKZF3, IL7R, PARK7, PPM1B, PTCRA, RRH, SIGLEC5, SNPH, TNFRSF4

Column: Table_2.xlsx-ImmuCellAI-Unnamed_17
Genes (15): ATG2B, CDKN2AIP, CREB5, CX3CR1, FBXW4, GPR171, IL17RA, ITK, KLRF1, LCP2, PDCD1, PTGIR, SMR3B, TPP2, WNT16

Column: Table_2.xlsx-ImmuCellAI-Unnamed_18
Genes (15): ALPL, APBB1, CA14, CCR4, CD37, CYP4F3, GZMB, KLRD1, LILRA2, LY9, PSTPIP1, SIGLEC1, SIRPG, TRAF1, ZNF611

Column: Table_2.xlsx-ImmuCellAI-Unnamed_19
Genes (15): CD19, CLEC10A, FXYD7, GZMH, IL7R, IPCEF1, KLRG1, LMTK1, MARCO, NCK2, PTPN4, SLAMF8, SNX9, ZBTB40, ZFYVE9

Column: Table_2.xlsx-ImmuCellAI-Unnamed_20
Genes (13): CCDC87, CD247, CD40LG, CD8A, CEACAM3, FOLR2, HRH4, KNG1, MAPKAPK5, MMP8, PLCG1, RALY, SLC15A3

Column: Table_2.xlsx-ImmuCellAI-Unnamed_21
Genes (12): CA1, CD40LG, CSF2RB, LIN28A, LTBR, MAN1C1, MORC2, MS4A6A, SEPTIN9, SYT17, TAB2, TTN

Column: Table_2.xlsx-ImmuCellAI-Unnamed_22
Genes (11): CD7, COL19A1, CSF3R, MAP3K2, MOGAT2, MRFAP1L1, OTUD4, PRR5L, TDP1, TRADD, VAV2

Column: Table_2.xlsx-ImmuCellAI-Unnamed_23
Genes (10): CA8, CD3E, CX3CR1, FBXO38, GNG3, NUP214, PLCG1, PSME1, SYT17, TNKS2

Column: Table_2.xlsx-ImmuCellAI-Unnamed_24
Genes (8): CALY, GJB4, MAK, OSBPL11, PLIN1, PSMC5, RENBP, TPR

Column: Table_2.xlsx-ImmuCellAI-Unnamed_25
Genes (7): ARID5B, CRTAM, KRT1, PAK2, RNF167, RTN3, SGCA

Column: Table_2.xlsx-ImmuCellAI-Unnamed_26
Genes (7): CALY, CD79A, CYP4F3, SBF1, SERP1, TOP1, UBASH3A

Column: Table_2.xlsx-ImmuCellAI-Unnamed_27
Genes (6): CD79B, GATA3, NCK1, SF3B2, TBK1, UBXN2B

Column: Table_5.xls-Correlation-Gene_markers
Caption: BCL6 in Tfh cells, and IRF5 in M1 macrophages in most cancer types ( **Supplementary Table 5**)  24 tumors associated infiltrating lymphocytes (TILs) and their gene markers  Click here for additional data file
Genes (58): BCL6, CCL2, CCR7, CCR8, CD163, CD19, CD1C, CD2, CD3E, CD68, CD79A, CD86, CD8A, CD8B, CEACAM8, CSF1R, CTLA4, FOXP3, GATA3, GZMB, HAVCR2, HLA-DPA1, HLA-DPB1, HLA-DQB1, HLA-DRA, IFNG, IL10, IL12A, IL12B, IL13, IL17A, IL21, IRF5, ISYNA1, ITGAM, ITGAX, KIR2DL1, KIR2DL3, KIR2DL4, KIR2DS4, KIR3DL1, KIR3DL2, KIR3DL3, LAG3, MS4A4A, NRP1, PDCD1, PTGS2, STAT1, STAT3, STAT4, STAT5A, STAT5B, STAT6, TBX21, TGFB1, TNF, VSIG4
